Paper: PMC4773545
Gene lists read by software from the paper's tables and supplementary files (Rummagene). Names were converted to human gene symbols, whatever the organism studied; row order is not kept.

Column: IJD2016-6296854.nxml--Study_group
Caption: of salivary MMP-8, MMP-9, and OPG across the study groups were not statistically significant (**Table 3**)  Concentrations (pg/mL) of the detected inflammatory molecules by ELISA (n = 80)Mean (SE)∗MMP-8DM + CPCPDMMMP-9OPG
Genes (5): CP, DMPK, MMP8, MMP9, TNFRSF11B
